Paper: PMC7509080
Source: Rummagene, which extracts columns of genes from supplementary tables. Genes are given as human symbols even where the study used another organism, and not in the table's order.

Column: mmc2.xlsx-Sheet1-Unnamed_1
Caption: Multimedia component 2
Genes (62): APOD, ATP1B1, AXL, BEX4, BTG1, C2CD2, CCNY, CDC14B, CDK6, CDKN1A, CLK1, DENND6A, DICER1, EDEM1, EDNRA, EMP1, ERRFI1, ESYT2, FAM43A, FAT1, FBXW7, FXR1, GAS1, GAS7, GPX8, GYPC, HMGCS1, IGDCC4, ISCU, JAM3, JARID2, KCTD12, MAN2A1, MAPK6, MME, MMP11, NEFM, NINJ2, NR2F2, PCDH7, PCNA, PHLDA1, PTGFRN, PTPRM, PURB, RAB22A, RPS23, RYBP, SLC2A3, SORCS2, SPATA18, SRPX, STK24, STK40, SULF2, TP53INP1, TRIB2, TXNIP, ULBP1, VLDLR, YAP1, ZMAT3

Column: mmc3.xlsx-Sheet1-Unnamed_1
Caption: Multimedia component 3
Genes (51): ACTA2, AKIRIN1, AP2M1, ATP2B4, ATP5MG, CCDC32, CNN1, COX5A, CRELD2, DDA1, DDT, DYNC1LI2, DYNLT1, EXOSC3, F3, FKBP11, FSTL3, GBP1, GBP2, GPAM, IFI27L1, KCTD10, KDELR3, LGMN, LIPA, LMCD1, MRPL20, MSRB2, MYL6, MYL9, NEK7, P4HA2, PARP12, PERP, PRMT6, PRPS1, RPL8, S100A3, SCN9A, SNF8, SNRNP25, SOD2, SPOCD1, STARD7, SYNC, TMEM14B, TPM1, TUBB2A, TUBB3, TUFT1, ZYX
